Paper: PMC3705151
Gene lists read by software from the paper's tables and supplementary files (Rummagene). Names were converted to human gene symbols, whatever the organism studied; row order is not kept.

Column: jcbn12-123.nxml--Gene
Caption: by 40 cycles of 95°C for 5 s and 60°C for 30 s. Table **2**  Sequences of primers used for real-time PCROct-2TNFSF13BIL-7IL-7RCD40LCD28RANKLNFATc1CTSKPPARγC/EBPαFASβ-actin
Genes (8): CD28, CD40LG, CTSK, FAS, IL7, POU2F2, TNFSF11, TNFSF13B
